Paper: PMC10240661
Gene lists read by software from the paper's tables and supplementary files (Rummagene). Names were converted to human gene symbols, whatever the organism studied; row order is not kept.

Column: jcav14p1301s1.xlsx-Sheet1-Unnamed_4
Caption: Supplementary table  Click here for additional data file
Genes (259): ABR, ACAP3, ACIN1, ACTL6A, ADAM15, AFF4, AGFG1, AHI1, AHRR, ALG14, AP3S2, ARF6, ARPIN-AP3S2, ARVCF, AS3MT, ATM, ATP1A1, ATPSCKMT, B4GALT1, BCL2, BCL2L10, BCL2L11, BDH1, BLTP2, CA12, CA13, CAD, CANX, CCN2, CCND1, CCNL1, CCT6A, CDC20, CDCA5, CDK19, CEMIP2, CIZ1, CKAP5, CLN8, COX7B, CRB1, CREBL2, CRIM1, CSRNP3, CTDSPL, CUL4A, DAAM2, DCAF4, DCAF7, DCAF8, DCTN2, DCTN5, DCUN1D3, DDAH1, DDX5, DIAPH1, DICER1, DNMT1, EEF1A1, EEF2, EFCAB14, EIF4EBP2, EOLA2, EPHA7, ERRFI1, ESR1, ETFA, ETS2, EZR, F3, FAM120C, FAM3C, FAS, FBP1, FBXL3, FCGR2B, FEM1C, FGF1, GABPA, GCH1, GDAP2, GIGYF1, GLRX5, GNAS, GNL1, HERC1, HIF1A, HMGCS1, HNRNPR, HOXA9, HSF2, ID4, IFNAR2, IGF2BP2, IGHMBP2, ING4, IRF2, IRGQ, IRS4, ITGA2, ITM2C, JMY, KHDC4, LARGE1, LIN54, LMNB2, LRIG3, LRRC41, MAP7D1, MAPK13, MATR3, MBD1, MCM5, MCRIP2, MDC1, MEF2D, MID1, MOB4, MRPL35, MSL3, MTR, MXD3, NACC1, NBEA, NCOA3, NCOA6, NEDD9, NEO1, NR1I2, NR3C1, ORAI3, PAFAH1B1, PAPSS2, PARD6B, PCDH9, PCNA, PCNP, PDE4D, PDIK1L, PELP1, PHLPP1, PI4KB, PIAS3, PKMYT1, PLA2G2F, PNISR, PNPO, POGK, PON2, POPDC1, PPIA, PPP1CB, PSAT1, PSMB5, PTCHD1, PTEN, RAB23, RAB5A, RAB5C, RABAC1, RACK1, RAD51AP1, RAP1A, RASSF3, RBM38, RBPJ, RDH10, RICTOR, RLIM, RNF138, RNF146, RNF157, RNF4, RNLS, RORA, RPL7A, RPL9, RPS6KA5, RTL8A, RUNX1, SAR1A, SASS6, SDC4, SEC24B, SEC61A1, SERBP1, SERTAD3, SLC25A28, SLC25A37, SLC36A1, SMAD2, SMAD3, SMAD4, SMCHD1, SON, SOX12, SP100, SPPL3, SRSF6, STK4, STX12, SUPT7L, SYNM, SYPL1, TAOK1, TBPL1, TCEA2, TCP1, TGFBR2, THBS1, THRA, TLE3, TMUB2, TNFSF11, TNPO1, TNRC6B, TOMM20, TP53, TRAPPC1, TSC22D3, TSR1, TUT1, TWF1, TXNDC15, TXNIP, UBC, UBE2G1, UBL5, UBQLN4, UBTD2, UTP14C, VCF1, VCP, VMA21, VPS18, VPS37A, WAC, WWTR1, XYLT2, YBX3, ZBTB47, ZC3H18, ZFAND5, ZFP36L2, ZMYM3, ZMYND8, ZNF132, ZNF33A, ZNF367, ZNF460, ZNF507, ZNF585B, ZNF670, ZNF678, ZNF703, ZNF708, ZNF711, ZNF770, ZSWIM6
